Paper: PMC5995410
Gene lists read by software from the paper's tables and supplementary files (Rummagene). Names were converted to human gene symbols, whatever the organism studied; row order is not kept.

Column: ndt-14-1451.nxml--Gene_name
Caption: Significantly differential proteins in depressed patientsCTNNAL1UBIAD1IGLV3-27IGLC7HRGAPOC4RYR3SERPIND1GRP94cBTDCPB2CACNA2D1SPSB4FCGBPBRF1IGKV3OR2-268GYG1IGHG2BST1CDH13GEMIN4HSPG2APOEIGKV6D-21IGLV3-12APOA5DBHMMP2SPP2TGM4IGKV1-6HLA-AHBBIGHV4-39TFIGKV2-40IGKJ5CST6IGHHPVH6DJDKFZp434I2115CFHCCDC126SERPINA1DSETSSK4SNC73MNX1PIGAGSNPI16TKT
Genes (39): APOA5 APOC4 APOE BRF1 BST1 BTD CACNA2D1 CCDC126 CDH13 CFH CPB2 CST6 CTNNAL1 DBH DSE FCGBP GEMIN4 GSN GYG1 HBB HLA-A HP HRG HSPG2 IGH MMP2 MNX1 PI16 PIGA RYR3 SERPINA1 SERPIND1 SPP2 SPSB4 TF TGM4 TKT TSSK4 UBIAD1
